Paper: PMC9003637
Gene lists read by software from the paper's tables and supplementary files (Rummagene). Names were converted to human gene symbols, whatever the organism studied; row order is not kept.

Column: v1.xml-Table_3-Publication_Cell_Line_Library
Genes (6): DNPH1, RAD51C, RAD51D, RNASEH2A, RNASEH2B, RNASEH2C
